Paper: PMC11083733
Source: Rummagene, which extracts columns of genes from supplementary tables. Genes are given as human symbols even where the study used another organism, and not in the table's order.

Column: diagnostics-14-00929.nxml-Table_3-Unnamed_0
Genes (12): SYBU, FASN, MYLK2, PIGL, EP300, USP8, PIK3CA, MTF2, IRS2, PPP6R2, USP25, ADD1
